Paper: PMC5787479
Source: Rummagene, which extracts columns of genes from supplementary tables. Genes are given as human symbols even where the study used another organism, and not in the table's order.

Column: oncotarget-09-442.nxml--UniProt_protein_name
Caption: and after tumor formation. From among 83 proteins in the group III to V, 4**1**  Summary of 41 proteins corresponding to tumorigenesis in group III to VTranscription factor Sp9ENSG00000163491ENSG00000164796Uncharacterized protein C1orf127ENSG00000197245ENSG00000213171ENSG00000180287ENSG00000205835ENSG00000188848ENSG00000164037ENSG00000061492ENSG00000178338ENSG00000145975ENSG00000170667ENSG00000166106ENSG00000179292ENSG00000089116ENSG00000166268ENSG00000084453ENSG00000183034ENSG00000188803ENSG00000039987ENSG00000126243ENSG00000142065ENSG00000171873ENSG00000123165ENSG00000050030ENSG00000165186Leucine-rich repeat-containing protein 53ENSG00000170382ENSG00000153165ENSG00000275163ENSG00000196981ENSG00000235608ENSG00000273841ENSG00000165066ENSG00000185053ENSG00000107954ENSG00000152192ENSG00000075461
Genes (36): TAF9, WDR5B, SLCO1A2, ACTRT1, LRFN3, SLC9B1, NEXMIF, NKX1-1, LHX5, RASA4B, MYRFL, OTOP2, LRRN2, WNT8A, CSMD3, PTCHD1, FAM110D, GMNC, NEURL1, ZNF354B, LINGO4, RGPD3, ADRA1D, SHISA6, NKX6-3, POU4F1, CACNG4, ADAMTS15, PLD5, NEK10, BEND4, ZFP14, TMEM151A, BEST2, SGCZ, FAM217A

Column: oncotarget-09-442-s002.docx-0-Gene_ID
Genes (64): NNAT, BAHCC1, ZSWIM4, RASA4B, LHX5, KLHL24, KLHL1, ATP13A5, BEST2, CCDC183, PCDHA1, P3R3URF-PIK3R3, NKX1-1, ZNF354B, ZSCAN20, MGAT4C, FAM110D, DORIP1, ZBTB8B, PLD5, DISP3, MYRFL, SRGAP2B, HOXA6, ZDHHC1, CIROZ, SP5, ADAMTS19, CCSER1, SGCZ, EIF2S3B, PPIAL4A, ADAMTS15, TMPRSS11F, ZFP14, PTCHD1, KCNH8, SLC26A7, GLIS1, GPR87, NTN5, SPATA31A1, WNT8B, NEXMIF, LRRN2, ETV3L, RASSF10, RGPD3, MT4, LRRC53, FAM217A, PRDM13, NKX6-3, OTOP2, ADRA1D, SCRT2, ZNF664, WNT8A, ASXL3, LINGO4, KLF7, TIPARP, TAAR5, LOC127814297
